Gene lists read by software from the paper's tables and supplementary files (Rummagene). Names were converted to human gene symbols, whatever the organism studied; row order is not kept.

Genes (17): AHR, CCL2, CCL5, GAPDH, HMGB1, IDO1, IL10, IL17A, IL18, IL23R, IL6, KMO, MMP9, P2RX7, RORC, TLR2, TLR4
Column: NIHMS1650876-supplement-6.docx-4-Gene
Caption: of the protocols, animals were fed a polyphenol-free diet whose composition is outlined in **Table S1**

Paper: PMC7986984
